Paper: PMC6360368
Source: Rummagene, which extracts columns of genes from supplementary tables. Genes are given as human symbols even where the study used another organism, and not in the table's order.

Column: MOL2-13-185-s002.xlsx-Table_S3-Table_S3_Genes_upregulated_by_LPA_in_OVCAR-8_cells_FC_1_5_TPM_1_Numbers_are_TPM_values
Caption: patients with HGSC or benign conditions prior to surgery at Marburg University Hospital (Table **S1**)  Table S1. Clinical data of HGSC patients included in the present study. Table S2. MRM mass transitions and retention times for LPA and LPC analytes and internal standards. Table S3. Genes upregulated by LPA in OVCAR‐8 cells. Table S4. Genes upregulated by LPA in differentiated THP‐1 cells  Click here for additional data file
Genes (99): TAFA3, FAAH2, CGB3, LIN7B, GBP1, BCL2A1, HNRNPCL3, CCL20, AFF3, MEOX2, FGF1, HCLS1, LMOD1, S100A5, NAGS, LRRC75B, CORO2B, KLRF1, HSPB6, TAGLN, COXFA4L2, FAM209B, CASS4, ALDH1B1, GPT, KRTDAP, CASTOR1, OLR1, ARHGDIB, CSF2, NPL, SLC9A2, SCG5, UBB, ST3GAL5, MYADM, G0S2, HSD11B2, SPHK1, MARCO, BUB1B-PAK6, CXCL8, RNF32, PRRG2, NR4A1, STC1, GNRH1, LIPT2, RARRES1, MISP3, GREM1, ACTC1, GLIPR1, ASPRV1, HOXD9, KCNJ15, MMP1, FAM167A, VEGFC, ZCCHC12, IL23A, LIF, BFSP1, CITED4, SHC4, HOPX, ACTA1, GPR183, NFATC2, CYP4F11, ENTREP2, FSCN2, DND1, WNT11, HYAL1, BEST4, C5AR1, IL11, LAMB3, LONRF2, SERPINB2, IL6, SHISAL2A, PTGS2, VPREB3, HNRNPCL4, MESP1, AMZ1, SBSN, MKX, CGB5, GKN1, PRSS35, ACKR3, ICAM4, PDLIM5, MESP2, BTC, ACOX2

Column: MOL2-13-185-s002.xlsx-Table_S4-Table_S4_Genes_upregulated_by_LPA_in_differentiated_THP-1_cells_FC_1_5_TPM_1_Numbers_are_TPM_values
Genes (686): CIMAP1B, P3H2, TCN1, CCL4L2, STX11, IKZF4, SIRPB2, BMP6, CCDC17, HORMAD1, TRAPPC5, NUDT13, BCL9, FAM222A, RAP1GAP, GKAP1, DCAF12L1, FOSL2, ENOX1, INAFM1, SLC22A4, ADAMTSL4, GASK1B, LRG1, IRS2, LDLRAD4, MEX3D, HS3ST3A1, PLEKHB1, EPAS1, SDS, SYTL1, PTPRU, GPRIN3, COX5B, TKTL1, PTPN14, TLCD3B, HSD11B1, HEYL, PPIAL4D, JPH1, TSHZ3, TMEM231, TP53I13, IER3, SAP25, PEAK1, PCDHB4, PLAU, MT2A, CD226, HERPUD1, TYMP, CLEC3B, EMC6, NDUFS7, TANC1, TBL1X, AVPI1, AQP9, SV2A, NXF2, CAVIN1, CEP170B, CREM, STRIP2, H3-4, IER5L, FLRT2, GNMT, MAP3K6, KIF26A, CCDC157, MLNR, PIM2, EFCAB7, KCNG1, COL22A1, PELI2, KCNH4, SIRT3, PRKCE, PRSS53, NEK11, CGB3, PCDH12, DMAC1, ELFN1, THBS1, MIF, MXI1, DLG5, BCAR1, TMEM71, GP1BB, GDPD3, ICOSLG, FOXD4, NUAK1, APOE, HELZ2, TNFRSF1B, SYCE3, PSD3, IL10, PTX3, STAC2, XTBD1, SMIM14, ADAT3, CTSW, PKIG, DLL1, SCX, CES4A, SGMS2, GPER1, PDLIM4, NPTX1, PITPNC1, SIPA1L1, FAM174A, UCP3, CXCL3, RBMS2, REEP6, MMACHC, KASH5, ISG20, SKI, AMOTL2, WFDC1, CCL20, CRLF2, MRAP2, ANG, USP53, CHN2, PEX12, PIEZO2, PPIAL4E, LPO, SP9, ADGRE1, MAP3K4, KLRC4, SLC19A2, LRRC24, CCDC28B, VAMP1, LRGUK, CALHM6, H2AB2, ZNF205, DNAJC15, KIF3C, SFRP1, CNN3, SUMO4, EPHB3, RAB9B, SYT4, PDE4A, TBC1D3B, FLNA, GJB2, NHLRC1, NKD2, HOXA13, CCDC171, MCL1, SOWAHC, BGLAP, JUNB, MEIKIN, ZNF878, SCG5, TUBA4A, GRIN3B, SSBP2, TAS2R31, SH3BGRL2, H1-10, MYZAP, NKX2-4, BCL3, SH2D2A, ZFP82, RAB3A, TSEN34, GIMAP8, ST6GALNAC2, HSFX2, SOX12, WNT6, METRNL, ADGRA2, FAM221A, FAM209A, TOX2, TLNRD1, OSR2, CFP, CFD, CCL7, TBC1D3G, FOXD4L3, LETM2, NME3, POPDC2, PCDHB14, SLC2A3, REXO2, PDE4D, ARHGAP42, SHANK1, SHISA2, KLHL26, IL1R1, SLA2, SNAI1, PCDHB10, CBARP, GHRL, AGK, CKAP4, STAT4, AREG, CASTOR1, CXCL8, ZNF688, ACTR3B, HEMK1, DUSP1, BASP1, PROSER3, RBBP9, CDRT4, R3HCC1, MAP3K15, NDRG1, NR4A3, RETREG1, RIN3, EBF1, DGKD, PENK, PCSK4, IQSEC1, TCEA2, LDHD, NR4A2, AP1S3, CXCL2, FBXO27, CRISPLD1, ARL4C, HAVCR1, FAS, MB21D2, GPR183, ANKRD37, HPSE, PCDHB11, POGLUT2, IL6, TNFRSF21, ADAMTS15, MESP1, GPR157, WDR90, PRG2, CCDC191, MEN1, CCDC85B, SNAP25, ID1, ZNF331, OASL, ASIC3, OTX1, GRAMD1B, RGS9, EEF1AKMT2, ID3, TPGS1, MYEOV, CKB, TNFSF9, PPP1R3B, HNRNPCL4, TUBA4B, PIGU, ENKD1, PTGS2, COMTD1, MS4A14, DUSP4, ZNF461, KLHL25, SNAPIN, NOXA1, OSM, LZTS3, HOXA7, BCAM, MATK, MOB3B, PANO1, PRDM11, MNMIP1, MACROD1, CCDC180, CTTN, ANKRD23, FAAP20, ACKR3, ADAMTS17, ARHGAP39, HGD, MALT1, CMIP, FOXO1, VEGFA, ACSS3, INAFM2, SMPDL3A, SOWAHD, AXL, CYTIP, HOXA9, WDR31, MCEMP1, SIX2, ADCY4, EHD2, NKD1, FNDC3A, WHRN, RNF175, CD86, PPFIBP2, OPLAH, FOXC1, COL9A3, PPARD, MZF1, UBALD2, VMO1, SH3BP5, PRKCZ, LRFN1, NRARP, MMP15, PIP5K1B, PANX2, LRP5, TBX1, FFAR3, SCAND1, CXCL12, HNRNPLL, UFSP1, TBX15, FKBP11, ETS2, CH25H, SIX5, ZFPM1, SULF2, SPARC, H2AC25, DIPK1B, RELB, TBX2, CENPS-CORT, RFLNA, PLEKHG2, MTCL3, NT5E, DGKA, PAX8, DRC10, ANXA3, GNA11, TIMP3, RUNX2, CORO6, SDC1, ARX, DGKZ, HMX3, RNASE4, FZD1, ZNF596, MYPOP, H2AX, ERRFI1, HSF2BP, EPS8L1, RBM38, KLC2, PRELID2, RAB3D, GARIN1A, AIF1L, HIVEP2, MT1X, MMP23B, ZNF503, NPTX2, CTU1, CD70, RALGPS2, NFKBIA, B4GALT1, MIB2, KYNU, ENTPD7, H3-7, CES1, SEMA3F, RAP1GAP2, LHPP, SPTAN1, PLK2, G0S2, SNAPC1, PYROXD2, GAS1, PPP1R16A, FAM135B, TIMD4, PAPSS2, TMUB1, TBC1D3F, PACSIN3, PALM, TMEM158, CRABP1, CLEC11A, GNA13, TOB1, TSPAN5, MRPS26, DOCK4, PAOX, SIK1, GPR42, YY2, TXK, SLAMF9, HIF1A, DDIT4, PTPN22, ZNF396, PCDHB15, MT1F, RGS2, PLEKHG5, PITPNM2, HOMER1, IL1B, P2RX5, CDC42EP4, THYN1, MAPK8IP1, PTRH1, HBEGF, SOCS3, NINJ1, YAP1, CEP128, MXD3, MNX1, SLC16A10, PBK, MEFV, MMP7, RHOB, VAT1L, LBX2, ZNF619, ARHGEF16, SPACA6, TTYH2, SGCG, DSP, F2R, FAM43A, FAM171A2, CCIN, RHBDL1, NDEL1, DMRTA2, SLC31A2, CEMIP, ABCB6, HDAC4, LRFN3, CXCL1, JUND, ALDH8A1, DSTYK, ENHO, PCDHB7, PGGHG, BORCS5, PTGR1, COQ3, VWA7, PLCD3, ZHX2, NCBP3, UBE2S, SNAI3, FLOT1, KLHL35, GPAT3, PLA2G2C, TSEN54, PCP2, ZNF579, IFT70A, TENT4B, DHRS12, CAMK2N2, PADI2, FSIP1, PCDH18, TRPV1, GCH1, FOXP4, IRX5, GPR3, STX1A, ARAP3, CDH24, SHC3, SHROOM1, PDE4B, PTGER2, A4GALT, TNFAIP6, IRF2BP1, SMIM8, SEMA3C, B4GALT7, ARHGAP21, CD5L, TRABD, TGFBI, TMEM238, GGT7, L3MBTL1, ZNF428, SCD5, NKX6-1, H3C13, TMEM150C, CDA, FPR1, TMEM121, NECAB2, ZYG11A, SNAI2, DDTL, SLC16A6, LCA5, MAP1LC3C, PDE7B, GPR52, CROCC, MEIS3, FCAR, PTK6, TMEM160, PHLDB3, VSIG10L, ADAMTS6, FAM185A, WIPI1, GSC, EDEM3, PLAUR, PPDPF, RGL3, FPR2, PAQR6, DUSP16, PRH1, S100A16, ZNF283, SFI1, ALKBH7, ELANE, KRT15, YES1, CASP9, GPR35, LMTK1, CEBPD, MAMLD1, HES4, SLC33A2, TBC1D10A, IGFBP7, SEMA4C, PTGES2, TRAM1L1, ADPRHL1, TGFA, PRR32, LENG9, FGD1, SMOX, LGALS2, EVA1B, NAMPT, FADS3, KL, CD300LB, EID2B, DISP1, LIPT2, NR4A1, RNF149, DPY19L2, PROB1, FPR3, TNNC2, MYOM1, MDK, IL1RN, FRS3, ZNF35, PPP2R5B, CLDN23, KRT17, KLHDC2, GPD1, MT1E, PRAM1, FOXF1, CHMP1B, KIF27, ZNF74, APOC4, ABCG1, CHST2, SLC22A23, TPD52, FOXL2, RSAD2, TPSD1, SLC43A2, SPATA25, JAG1, ZNF487, PAK4, THBD, SIPA1L2, IQGAP3, ZNHIT2, MT-ND6, CCL4, ZBTB42, CAMK2G, SYTL3, MED16, HES1, FUZ, AFAP1, ADAM8, ZNF865, BARX1, FBXL14, ZCWPW2, RBKS, MNAT1, PLA2G7, COXFA4L2, IL23A, GLI4, PC
